Gene lists read by software from the paper's tables and supplementary files (Rummagene). Names were converted to human gene symbols, whatever the organism studied; row order is not kept.

Genes (12): PTEN, BRAF, APC, TP53, AXIN1, AXIN2, CTNNB1, KRAS, TCF7L2, NRAS, SOX9, FBXW7
Column: jci-135-184115-s237.pdf-37-Gene

Genes (1227): BRSK1, PRDM6, CCDC198, NAT8, SP5, PLS3, TMEM200A, NPFFR2, FAM163A, SMIM41, GPCPD1, KNG1, SPDYA, LOX, TMPRSS6, HSPB7, FKBP14, TMOD2, PCNX2, SHISA9, RGL3, PRSS12, CLCN5, DNAH11, STX18, CFAP36, CHAC2, SORD, IRS1, ERICH2, APOD, TPBGL, MSRB2, BTBD17, ANKH, SHOX2, ALDH3A1, PKD1L1, IL1R2, REV3L, TMPRSS12, ENTREP2, MAMLD1, GRB14, RIMKLA, ZNF503, SLC6A12, RAVER2, ETV5, PHACTR1, CALCA, SPTLC3, LRRC4C, CFAP44, DUSP4, CCDC136, INCA1, JPH1, TNNC1, RGS9BP, SERPINB6, NFASC, PRKD1, ZNF428, ZNF580, GRB10, PIERCE1, THSD1, DDX25, OSBPL10, USP13, ABCA13, SLC22A17, ATP8B2, TENT5B, CATSPERD, COX6B2, MS4A10, MCIDAS, TCEAL8, FKBP5, PPBP, FGF9, TGFB2, GJB5, SSTR5, F2, ZNF667, PCGF1, TBC1D16, PDE10A, CADM4, CYP1B1, UBE2E2, COL6A6, DCC, PAPSS2, ESRRB, EPOP, MAB21L4, SLC17A6, CHAT, C2orf72, FBXW12, GALNT18, PSRC1, EMID1, GALK1, TRPC5, GGT7, ZP2, LIN28B, ABCC1, ALPL, CALCB, PDE3A, THBS2, DAB1, MAP6D1, ADH7, GSTM3, ADAMTS20, STK26, UNC5D, PI15, GRID1, ECHDC3, TMEM176A, C8B, DGKK, DHTKD1, AFF2, MAGIX, GSPT2, PLG, MYORG, GPRC5C, ABCB11, SYTL5, GAL3ST1, TMEM178A, IBSP, TEKT1, PNPLA3, UBL4B, KCNK16, SLC6A17, HYDIN, EVA1C, SLC43A3, AHSG, CMYA5, ACR, DSCAM, RTBDN, PROM2, TARS3, PTGDS, MOK, GRHPR, ROR1, SAT2, LRFN1, GXYLT2, SPMIP4, DPYSL4, PTPRQ, SLC35F2, ABCA8, AFF3, ENOX1, NCCRP1, RAMP3, MUC1, MORC1, TGM3, ALDH1L1, PAQR7, MRAP, LDHB, CLXN, APOC1, THRB, FGL1, NPFFR1, KCNJ4, RORC, LGI1, CD59, COLQ, ROBO1, C8orf89, TMEM255A, SHROOM4, CCDC122, LRRN1, BEST2, AMMECR1, SUSD4, WFIKKN1, FAH, COL6A5, C1QTNF12, KLHL14, PLD6, CFAP126, CMTM8, FAM135B, L3HYPDH, KCNH7, KCNJ3, ZNRF3, DOCK11, AJUBA, CLEC10A, APOC4, LRRC34, PNP, IFITM10, DSC1, PHF24, PEX5L, RBM24, PLSCR5, BTN1A1, GABRA4, FZD6, TMEM218, CD209, FMO1, NME5, SCCPDH, MSTO1, CTHRC1, SEMA3C, MARCHF3, DSG4, GUCY2F, SYT14, MEI4, CPVL, FAXC, CPSF4L, SERPINA1, CIBAR1, ISM1, BBS7, DRD5, STEAP1B, WNT2, ELN, KLF12, AZIN2, BPIFA2, CDH12, LRRC75B, LY6G6D, LYPD6B, NAP1L1, CCNG1, TMPRSS11F, ERC2, QKI, TTC39C, NPR3, FCN1, ILDR2, GCK, PLPPR1, PLEKHG6, HDC, MIPOL1, CCNJL, KHDRBS2, MTMR7, MYOZ2, GABRB1, GPR62, CNTN4, POU6F1, HS3ST3A1, IGDCC3, CXCL6, GAS1, HAMP, PCLO, GRIN1, TMEM63C, SMAP2, MIGA1, MYL6B, KITLG, SLC45A2, GPR63, RBPJL, ZFP37, NXN, DSG3, BMPR1B, SLC22A4, MTARC1, FGF7, TMEM100, SOX1, BPIFA1, SV2B, SLC7A11, VOPP1, CCDC88A, EFHD1, AMBN, AK4, GP2, COL6A2, UMOD, COBLL1, PRR18, TMPRSS11D, ZNF365, DMRT2, PGM1, ATP4A, TDRP, MAOA, PID1, GRK4, NXPH3, BBOF1, LHX3, PMCH, TMEM158, PLAT, AGR3, MEIG1, UGGT2, NEXMIF, SMYD2, MECR, FGFBP1, ASB4, AGMAT, GJA8, ADGRF4, PDK4, SEMA3A, TNNI3K, TP63, OGDHL, PLEKHD1, ECI2, SERPINI1, PAK3, TACR1, MAT1A, DKK1, HACD4, ST3GAL5, SCN8A, ZNF518B, IGFBP1, SOX11, ADCY1, SMTNL2, KLHL3, PRKCQ, VEGFA, CCDC3, CNPY1, SLCO1B1, QRFP, SLC9A9, CBLN2, HACD2, DCBLD2, PEG10, TMEM40, SIX4, FADS1, CSRNP3, VSIG10L, CFAP91, WSCD1, CLNK, DUSP14, CPXM2, IHH, FAM169A, CAVIN4, GC, ZBTB8B, IGF2BP3, MYOT, MAP1B, PYGL, MNS1, DYNLT5, DKK4, LRFN3, BICDL1, LIMCH1, DYNLT2, HS3ST3B1, FGF22, SELENBP1, ABHD12B, GPR161, MSLN, ADAMTS16, INSC, CDH11, MID2, FADS6, B3GLCT, PLA2G2E, GPR87, THSD7A, MYBL1, ACMSD, SPATA31H1, DENND2C, APOC2, CPNE7, AMT, TNNT3, CERS4, IFITM1, EEIG2, PRDM5, ASCL5, ACKR5, PRRT4, EDN3, PCDHB4, HS3ST6, ARL8A, CRYZ, KLHL32, DUSP15, GGN, PTPRU, SPAG1, HTR2A, RFX4, NEK5, AQP11, BMP2, CHST13, SORCS3, SNTG1, PON1, ZC3H12C, ACSL6, MAN2A1, S100G, PSCA, TRIM60, PIPOX, JAKMIP3, ECM1, TRIM61, NXPE3, FAM110D, PAX3, CCN3, COL8A1, CHRND, FNDC1, MYH7B, WNT7B, DRC9, PRL, TMEM184C, DEFA6, SEC14L5, PLLP, HOXA10, TEX15, ABCC2, LRGUK, RBM11, C1orf115, NPL, EDA2R, ARMH4, ITGA5, MOB3B, RXFP2, BAMBI, CFAP418, MMP9, PLCXD3, KRT5, PPP1R3G, RASL11B, SEC14L4, TCEA2, PFN2, EIF4EBP3, SHD, MYL3, SCNN1A, PGF, SLC46A3, EVA1B, TAFA2, AP3B2, GRIA4, GUCY1A2, DYNC1I1, PRMT6, VWA2, ZMAT3, SLC5A12, TMEM176B, LINGO3, SLC6A6, SLC3A2, IRX3, CASQ1, AMPH, TMEM25, STAC, HOXA11, SLC60A2, SLC2A9, HMGA1, NLRP10, BGLAP, ABCA5, FBXO17, SAMD8, FMO2, PERCC1, SERPINB9, SPRY4, NRG1, SOX2, ODAD4, SLC25A48, HSD11B1, RBFOX1, PHLDA3, TTLL9, HRG, CLCA4, MAPK4, SERPINE1, DTNA, KYAT3, CDH13, TMEM53, RALGPS1, FSD2, FNDC10, OSCP1, DCDC2B, DDIAS, TMEM108, FABP5, FERMT2, FHAD1, MOCS2, KLRC4, DDIT4L, PLCD4, ST8SIA2, FBXO10, FAM162A, FETUB, ADM, TMEM163, TLX2, SOX18, KLHDC7A, MSI2, LRRD1, DGKG, HEXIM2, NRCAM, PTPN14, BRINP1, TMEM44, IGF1, SYT10, DNAI4, ODAD1, FBXO43, GPR83, PRR15, PGBD5, CACNA1C, ZNF449, COL23A1, LINGO2, PRCD, CIBAR2, CHRM3, NKAIN3, RHPN1, RPRM, CAPSL, TOGARAM2, FGFBP3, ALX3, RAB4A, MYOM1, GPR173, CTH, EPHX1, RDH16, ULK4, NECAB2, VSIG1, MSRB3, DNAH17, SHH, CECR2, SNTA1, HMGCLL1, MGMT, GPR135, KCNU1, GPR37, FRS3, RTL5, LYZ, H2AC18, GPRC5D, LRRC18, UBXN10, MAGEL2, FAM181A, CAMP, HOXA13, TEX38, PRRT3, SPMIP6, MUCL3, RNF212, KANK3, ABCC4, MAL, NR2F1, PLAGL1, SNCA, IRS2, RTKN2, PZP, NYX, KLF15, PAPPA, NTNG1, ARNT2, NAT1, SCARA5, HAS3, ZFP28, CPN1, LMO2, CSF3, SLC29A4, ELF5, TCFL5, GLDC, SYNPR, MIXL1, AOC1, CSGALNACT1, TBXT, MAPK8IP1, IGFBP2, ENAH, PRR36, ATP6V1D, TFF2, GLDN, ATP6V1C2, BEX1, KRT80, CCNO, PLK5, APCDD1, FSCN1, FGF4, H2BC11, BACE2, OR2T4, KRT35, OBP2A, COL18A1, SLC9A4, JHY, GAD2, B4GALT2, TLR6, FLT1, FRMD3, GLP1R, NMB, S100A8, SCRN1, IGFALS, NEFH, GLB1L3, AGO1, ENTREP3, CCKAR, VSTM2B, ACSL4, DNAH2, LYPD6, ZNF423, COL2A1, SRRM4, TULP3, REV1, BBOX1, MEDAG, SLC2A12, DSC3, ALOXE3, RHOJ, TEX9, MAPK15, GSTM1, MINPP1, TCEAL7, TRNP1, REEP6, DNAH6, SLC18A1, SOX12, ENTPD2, IL5RA, ANO3, APOBR, ALDOC, PLEKHG1, NXPE4, CRISPLD1, ALPK2, INHBB, SIPA1L2, HGF, CSF2, AK1, RGS22, TPH2, LY6H, ENPP3, RSPH9, A2M, JCAD, KCNH5, LMTK3, EDDM13, PKDREJ, MEGF10, ZIC5, GRIN2A, CADM1, PRIMA1, SLC27A2, ACOT7, C1QTNF4, PCYT1B, SAXO1, AK9, DLK2, IL6R, PKD2L1, ASPA, NAF1, MOBP, C7orf57, HHIPL1, HBE1, CES1, HTR5A, SLC5A6, LRRC49, SLC16A10, FHL5, MSANTD3, SVOPL, OTOP1, DMP1, TMED6, SPRY1, CHRNA1, SDR9C7, PRKAR1B, MYT1, ADGRV1, WIPF3, DPP4, ESPN, KCNV1, ENDOU, SLC26A3, HDAC11, PCDH19, CORO6, PDC, FGF14, SPAG6, KCNH1, KRT14, TCEAL9, G0S2, HOMER2, DIPK2A, TGM5, METTL24, DGLUCY, EML5, SLC35F3, CD200R1L, ENO1, CCL24, SERPINB1, ALDH2, A4GALT, LDB3, SEPTIN3, TMPRSS11E, FREM1, RAB33A, NIPAL4, BDNF, SHISA6, PRR5L, NGFR, SLC7A8, RAI14, RASSF9, H1-10, CD320, KIF1A, TMEM119, FAM162B, EID2, STEAP2, CACHD1, SRPK3, ALDH1A1, SP6, TRPA1, BEX3, ZNF483, MORN4, TTLL11, COL11A1, CRY2, LOXL2, SGK1, NPBWR1, HMGN3, SLC19A3, CITED1, RCN1, SERPINE2, ANKRD1, TBX1, DACH1, ACSL3, CD164L2, TSPAN9, SH3RF2, LAMP2, ADD2, NPTX1, PANX2, HELT, COL4A1, CXCL17, B4GALT5, ATP10A, RASL10B, TLE1, MAGI2, FLVCR2, GPIHBP1, SGPP1, CCDC74A, KIAA1549L, CAMK1G, ADARB1, ERICH3, GAL3ST2, WFDC2, CTSG, FGD1, CCDC81, PAX8, SLC25A12, ZBTB16, DENND2A, SLC16A14, DIXDC1, AZGP1, TST, TTC12, KCTD6, MYL11, FBXO31, SPINK1, KSR2, ADRB2, DNAAF11, TDRD12, CAMK1D, GLB1L2, TMEM132C, CFAP410, ICA1L, TRIM71, TCF7L1, GDPD2, DPP6, CEP126, FRAS1, CYP26B1, ANKRD6, POR, PTN, MNX1, EFHC2, ZNF512B, NKAIN4, GPC3, HOXA4, UPK1B, CFAP119, MARK1, MEGF11, EFCC1, SLC1A2, CFAP251, SOX21, MPPED1, PLPP7, ANK3, ZNF233, CRYM, RPS6KA6, FAM13C, CNTN3, CCDC13, RNASE3, C1QTNF6, NEFL, DLX4, DNAH7, DLGAP1, MEI1, ATP1A4, EYA1, CTNND2, PABPC1L, MDK, ASCL1, ZRANB3, ADAMTS14, BNIP3, FBXO41, PBX4, NHSL2, OPRD1, DORIP1, NALCN, RFC3, HSPB8, GSTM2, SCML2, HS6ST2, MAK, CYP2D6, MPV17L, FHIT, DIO2, CDH5, TRIM62, PDK1, WASF1, KLF1, CIMAP3, WDR49, DPF1, LHX6, NELL1, GBE1, ARHGEF4, SH3GL3, TAF9, RETNLB, HSPB1, LRIG3, LRRC2, SLC22A9, RANBP9, SYNE4, LRFN5, CFAP206, BRSK2, ADAM28, SCN5A, ZNF532, APOL3, TRIB2, CD5L, LECT2, KRT33A, CYP4B1, NGF, CFAP70, FZD10, BFSP1, PKHD1, CORO2B, TCF24, NEB, SMPX, IL6, IGFBP3, ENO4, PITX1, TAFA4, HOGA1, NME4, RDX, MICA, PCDHB5, PLAU, RNASE1, BEST1, HAP1, LCA5L, GRIA3, SIRAL2, CYP2A6, ARSJ, CIB3, IFT74, PPP4R4, DGKI, DENND4A, CDC42EP3, NRXN3, RTL4, ADAMTS19, SOX17, NETO2, IRX4, C20orf204, FSIP1, CFC1B, EGFL6, ASB18, IRX5, RUFY4, RERE, PGAP1, PRICKLE2, PEG3, TTC29, PTHLH, SRSF12, RCOR2, SLC26A9, CLDN6, TTC21A, RNF144B, SLC28A1, PPP2R2B, RIMS2, GFOD1, VWC2, MUC5AC, SNN, GBX2, SMIM10, EPHA5, ARID5B, IL23A, FAM229A, B4GALNT4, TRIL, FGFR1, ZNF831, RANBP17, FRMD5, NEURL1, GGH, RCAN2, TMEM64, C6orf15, FOXA2, MCHR1, ASGR2, IRX1, INKA2, EML1, SPRED3, HCRTR2, IGF2BP1, PALD1, CETN2, CPT1C, SPMIP8, BEAN1, TDRD5, ARVCF, NR1I3, SP8, MASP1, OBSL1, WNT5B, SLITRK4, SLC44A5, DOC2B, GCNT2, FAM184B, MAP7D2, FREM2, PXDN, GNMT, RBMS3, THEM5, PRSS23, FAM181B, PLA2G2C, TNNT1, PDGFC, KRT39, ABCC12, DNAH3, MB, TBCCD1, TSPAN5, DSG1, HHIP, SLC35D2, ACSS3, CNKSR2, GABRP, DNER, CACNA1A, SLC25A4, HOXD1, CNTNAP2, SNTB1, IL17D, MACROH2A2, C20orf144, GPR158, COL17A1, LHPP, MS4A2, TMEFF1, PPIF, WNT8B, MC5R, DACT1, MATN4, ALOX15, LARGE2, IRAK1BP1, PTCH2, PYURF, HOXA1, GARIN5A, SUN3, ARHGAP10, MFGE8, SFTPB, RRAGB, TADA2A, EFS, ANGPT2, CFAP46, STON1, NRGN, SLIT1, ST3GAL1, RNF152, CDKL2, KCTD8, CNTN5, SLC28A2, FA2H, UGT8, COL4A2, RPS6KA2, INHA, HIF3A, MGARP, MBOAT4, PPP1R3E, NKAIN2, UBE2U, FOXJ1, FBXO16, NID2, RASD2, FIGNL2, CDH22, NPY, CHIA, SYN2, EFCAB12, NKPD1, ARL15, ME3, MDGA2, LHFPL3, KCNJ1, PRR9, FAM216A, PDK2, FGF20, TTPA, CSTA, CUL7, SERPINA3, RNFT2, SRGAP3
Column: jci-135-184115-s239.xlsx-Fig_4C-1_5-fold_up-regulated_genes

Genes (1834): MT3, TEKTIP1, NDP, SYTL4, KLF8, ASPHD2, DOK3, FLT3, PTHLH, PAK3, CCKBR, CYP2F1, CERK, MFAP3L, ATP6V0E2, KLRB1, VTCN1, ELMOD1, GLT1D1, OVOL3, CELSR1, GFI1, BAMBI, DCAF12L2, SLC16A10, EFCAB12, LPAR6, ZIK1, FAM229B, TIMP4, PODXL, RRAGD, GULP1, TRPV3, ELF5, CLSTN2, ACKR5, RUFY4, ALOX5AP, ID4, ALX3, HS3ST6, NRP2, MXD1, SMOC2, PCDHB13, SLC1A3, CYP21A2, PRSS23, IGFALS, FERMT2, MEGF10, HSPB1, LRFN5, QRFP, MACROD2, TLX2, DNAH5, ATP6AP2, SOCS2, EMP1, TCEAL8, FAM13C, CCRL2, ART3, B4GALT2, SCRN1, PRRX2, DMRTA2, RAP1GAP2, GAD2, NETO2, CD302, PTN, HEBP2, MNX1, CACNA2D3, SLC1A4, ITGBL1, CDK14, CD40, AGK, TSPAN7, NFE2L3, EID2, CPNE7, SHROOM4, CLEC4G, KCNIP2, TMPRSS11D, PLEKHG1, CITED1, PGAP4, SRD5A1, TMEM47, NFATC2, PDIA5, EPHA3, SGSM1, GPR87, A4GALT, CEBPD, ADAMDEC1, KIF7, GPRC5C, SATB2, DLEU7, SLC6A12, DENND5B, GADD45A, PRKAR2B, SLC8A1, WNT5B, GPR160, RBPMS2, FAM178B, RELT, HOXA4, CES2, CDH13, AOC1, MYO5A, STX18, LAPTM5, DLGAP3, IRX1, S100G, RTKN2, ZNF233, LMTK1, RAB3C, RTL6, N4BP2L1, CNPY1, RAB4A, ZFYVE28, USP13, DENND2A, GBP3, SYNPR, SMPDL3A, SERPINI1, RGS9BP, LDB3, MSRB2, SWAP70, TEAD2, PCSK1, HNMT, ASB4, EDDM13, FGFRL1, MAP1B, JUN, ST3GAL3, RPS6KA2, GSDMA, LBHD1, TPBGL, EEPD1, DCLK1, ACKR3, TSPAN1, NTRK2, CACNA1H, SNCA, RNF130, ANK2, IRAK1BP1, TNFRSF11B, KHDC1, PREX1, SGK1, PDE6A, GABRB1, ST8SIA1, GNB3, TRPC4, DSC3, PCDHB16, RSPH1, LIMCH1, SLC38A11, CCNJL, IFITM1, PCDHGB1, ZBTB7C, HS6ST1, SPTBN2, PPP1R3G, FBXL22, KRT15, HTR6, MMD, CCDC88A, NAV1, IFT56, PGLYRP1, RBM24, C22orf15, TACC1, KCNIP3, SPTLC3, SLC6A17, PTPRO, MORC1, NXN, CAMK1G, DNASE2, CYRIA, FBXO32, NEDD9, USP2, IAPP, MYRIP, AMIGO1, SCG2, NCAM1, PIK3IP1, L3HYPDH, NEFL, ACSS3, SLC39A8, SORCS2, ATP2B4, MTAP, EDNRB, RNF24, ZFP2, TGIF2, CBARP, TMEM64, BCAT1, LRRN4CL, ASCL1, PGBD5, WNK2, RCBTB2, GRIN2A, GLRB, FAM131C, ACOT6, ARMCX3, PACSIN1, C8orf89, SAMD14, GFRA4, PIPOX, SLC9A9, ACADL, FMN2, CD200R1L, CRYBA2, TAFA2, WNT3, CARMIL2, BEX4, CD36, NCAN, LAYN, PAX9, LRGUK, ANPEP, RAB26, GPC2, AGO1, BBS1, NKD2, CAPN6, SLITRK6, SV2A, MVB12B, KCTD17, MBTPS1, CNKSR2, NTN5, NR2F1, FRY, EMID1, ZFP37, FMOD, CELF4, CACNA2D1, MAGEH1, FSD1, LRRC34, ELAPOR1, OSBPL10, TMC1, ST3GAL5, HOXA2, ZNF771, APLP2, KCNJ2, HES6, CALCA, EFNA2, CXCL13, MUC1, MTSS2, NAT8, RCOR2, CWH43, DNAJC12, TTC39C, CSAD, MUC5AC, AMPH, DNAJC6, ACP7, RRAGB, PDE11A, PIK3CD, ADAMTS14, ROBO2, VIPR2, BARX2, GSTM3, C7orf57, SYN2, FZD1, CA8, CTSE, LCP1, STMN2, KLHL23, ADRA1B, CLSTN1, SLC44A5, TNFSF13, GALNT1, TUBB3, KCNQ3, ADGRB1, THRB, GRHL1, RNASET2, CTF1, TMEM100, RBP1, TRIM46, ARHGAP26, SMAP2, SYNE2, CRYM, PCDH19, PKP1, CHD3, PKIB, CD177, AKT3, UGT8, SERPING1, STX19, EPHX4, SLC22A17, SOX11, SNAP25, ATOH8, RAPGEF5, NCKAP5, FAM171B, ADCY1, RBM12B, RGL1, MSI2, AIG1, FRMPD4, PDGFRA, CADPS2, WDR47, TGM3, ST8SIA2, PPFIA4, MDGA2, CNIH2, PCMTD1, MUC16, NCKAP5L, HSPB8, ADAMTS6, FURIN, AQP5, DNAI4, SLC19A3, GNA14, PARVB, SNTG2, SPN, C14orf132, TANC2, YPEL2, TRPM2, RGS16, RGN, MYH10, LTF, RHBG, APLN, DGKA, LRFN3, ZNRF3, ZNF48, CBLN1, KLF15, CHRM3, PRKD1, HCN4, HRG, TTC36, RARB, LRRC18, ITGA9, BEX1, EREG, CDH4, COXFA4, HOMER2, SRGAP3, SH2D1B, HACD2, DPYSL5, KCNAB2, FOXI1, CARMIL3, PIANP, EFS, RGS2, CRPPA, HAVCR2, ETV1, NACAD, RASL11B, NXPE3, LHPP, HIP1, PRDX4, PLK5, KCNJ5, PLA2G3, SLCO1B1, DOC2B, FSTL4, TMEM38A, FOLR1, CALCB, FCER2, HAS3, DLK2, UBE2QL1, HS3ST3B1, GFOD1, EXTL1, RAB6B, TEX35, ADRB1, CLDN6, RPRM, TSPAN5, AGO4, ZNF667, DUSP4, FZD2, MYH15, IGDCC3, TTC8, EML5, ZCCHC3, RUNDC3A, COL12A1, PTPRU, TAFA4, PCBP3, TBC1D19, FBXO2, KNDC1, CEBPA, SERPINB12, FFAR2, RXFP2, RPS6KA5, TRIM67, RNF186, FAM181A, GPR142, PMEPA1, ZDHHC8, TTC28, GPR83, PRSS12, KIAA0513, TMEM176A, KCNH6, ZP2, CA4, PPP4R4, ZNF532, ARHGAP20, GSDMC, PEX5L, PIK3R5, ZDHHC14, SPOCK3, PNMA8C, ARNT2, SORCS3, PCDHB5, CFAP210, FNDC4, KIAA1549L, ZNF780A, RASD2, ZHX3, DNAL1, WNT11, ALDH3A1, PARD3B, GALNT6, CMTM8, MEGF9, ARRDC3, SYT3, DIXDC1, IGFBP5, USH1G, TRIM71, YPEL4, SHISA7, TP73, SUCNR1, TMEM132C, B3GALNT1, JAKMIP2, C1QTNF1, PPM1E, EDN2, ARMCX4, GGT7, PYGL, CDR2, SUSD2, VCAN, SASH3, NECTIN1, ASTN2, AOPEP, SLC12A3, MYOM1, TNR, CLEC3B, AMIGO2, ABHD15, SSTR2, CA11, THBD, RGS13, SLC10A2, PDE1C, IPO13, MGST1, FNDC1, KCNH3, NEUROD2, ELMO2, AK1, ETV5, PCDH17, SOSTDC1, DGKK, TSPAN13, FOXA2, FSCN1, CCDC198, RAB3IL1, TNIK, CTNNBIP1, GPR139, HEBP1, ABTB3, NHSL2, ANTXR1, CD209, SLC30A2, NTF3, TNFSF12-TNFSF13, FREM2, ABTB2, FYN, COL9A1, MLLT3, PLPP3, TULP3, ZNF354C, XYLT1, FXYD6, GAS6, STK38L, ASPA, IGF1R, FOXO6, SPTB, PTCH2, PKD2L1, LURAP1, LPL, UROC1, BCL7A, RGS14, SCN3A, EVC2, FRAS1, TEKT2, EPN2, SLAIN1, SPOCK1, GLB1L2, ARL4A, MAPK15, C4orf54, SHISA2, ST8SIA5, KLK1, SERPINA1, LDHB, MMP17, IL23A, SPTSSB, BMX, YPEL1, ARL10, KCNJ1, KCNH8, DNER, EPHA7, DGKH, MR1, TMEM63C, PTPN22, FAM43B, DTNA, ME3, BAHCC1, TMEM200A, TRAF1, XDH, HYDIN, HTR4, CSPG5, RIN2, CSTF2T, KCNH2, NGFR, RAPGEF4, PPARA, PCDHB15, TRIL, GSTO1, RECK, DGKI, GRIN3A, PDCD1LG2, HEXIM2, BNIP2, TNC, NOTUM, WSCD1, MYCL, EML1, CLCA4, VSTM2B, SEZ6, ARMCX1, HTR5A, TRIM34, TMEM158, ALKBH6, FAT3, NYAP1, CLDN9, CCDC102A, CD200, SSBP2, RBP7, ETS2, LDLRAD3, DGKG, TOX3, SHISA6, POU6F1, GNAI1, MYLIP, EMP3, SCG5, MCTP2, CDH26, SCRT1, PHYHIPL, KCTD15, ADCY8, INSYN1, FBXO16, NSG2, SERPINA3, NRCAM, ARHGEF19, DSTYK, WFDC1, NDN, MCAM, TAC1, TSPOAP1, FRMD5, TSPYL4, LPCAT1, BTN1A1, APOBR, COL5A1, PLLP, MIMS2, OLFML2B, TCF4, CDSN, LYPD6, DAB1, PCOLCE2, EGFLAM, CELSR3, PPP1R3E, TMEM154, FBXO31, BDNF, SLC7A8, ADGRG3, NUAK1, SPX, EPDR1, UCHL1, C11orf86, LHFPL7, DLG4, EVC, OLFM2, ADAMTS4, RTN2, C21orf91, SOX1, FAM181B, BRSK1, GRB14, SNPH, PERCC1, B3GAT1, FGF3, FOXQ1, ATP4A, BTBD17, TMEM50B, ADGRD1, MYT1, ELMO1, CIMAP1B, DLL1, RGS9, NKD1, VSIR, CHSY1, DLL3, MPPE1, CSDC2, CCDC91, SIRPB1, CXCL14, CACNA1A, ADGRG5, TBC1D10B, PPP1R16B, GCH1, ESRRB, RAB11FIP4, ATP10A, NUAK2, MAPK10, NEK10, FAM3C, PLCE1, CASR, RAVER2, LHFPL2, ADAMTSL2, ENTPD1, GSTM1, TMEM109, CAP2, ROM1, CCR2, GAL, NPY1R, FSTL1, FUT8, NEU3, SLC9A2, DNAJA4, BACE2, DNAH17, FBXO43, PHLPP1, SHISA3, ZNF449, ATP6V0A4, KIFC2, DMKN, SPIB, SLC22A4, ENC1, PIEZO2, RSBN1, PLCH2, CACNA1C, PHAF1, FADS1, SIM2, ACSL3, DMTN, PDLIM1, PURG, SSX2IP, UBASH3A, TRIQK, TMED1, MBOAT2, FNDC5, DCHS1, RNASE1, CHRDL1, HPGDS, FGF14, INHBB, SV2B, COL8A1, TLE2, LRRC9, ZBP1, GLUL, TRIM9, NTN4, DRAM1, GBP5, CXCR6, GGTLC2, PC, MEGF11, STK26, TMTC1, STBD1, RCN1, SLC18A1, ABCG1, TST, FABP5, CLSTN3, POU2F3, RFX4, SPOP, MPIG6B, CCDC187, IL36B, BMERB1, GALC, BRSK2, TRIM29, HIVEP3, SLC20A1, SVEP1, CRH, RDH16, FSD1L, PDZD7, SLCO1A2, EYA2, CHRNA1, DENND4A, PYHIN1, SRRM4, STEAP4, IRAG2, HS3ST3A1, TMEM44, BDKRB2, REEP1, PTPRT, TLE1, CSGALNACT1, LCE2D, GRAMD1A, IL6R, POTEA, CDC7, FMO1, ADAMTS16, APBB1IP, ITGB8, PCDHB11, AKAP19, ITGB5, MFNG, ARFGAP3, RTN1, GSE1, FBXO41, BCOR, ENKUR, AHSG, CLDN11, LANCL3, CAMK2N1, PHF24, FGD2, FNDC3B, SPSB1, TMEM254, UTP14C, MAML2, RAB43, KRT20, TP63, ENPP3, HSD17B2, XKR9, SYT13, ARHGEF6, TXNDC16, RFNG, SLIT3, ZSWIM5, PTPRN2, SLC7A3, HDC, GPR27, PLPPR4, SNAI1, PRICKLE2, VANGL2, MAFA, PDGFC, FBXO17, BMP4, TMEM229A, STAC, CITED2, UBE2E2, ATP2C2, PCDHGA2, CLDN23, SIPA1L2, GALNT18, CHAT, SLC36A4, FAM184B, THSD1, NRXN3, JPH1, ZBTB10, KCNJ8, SELENOP, ARSJ, GPM6B, CD46, ZNF354A, KIF27, CLXN, HSD11B1, GPC3, SHANK1, ADORA2A, TMEM45A, GDAP1L1, PCDHB14, GPLD1, SOX21, RNF112, QKI, SLC6A6, PRR18, RASIP1, AGT, TMEM229B, ILDR2, CORO2B, TGM5, C9orf152, ZBTB46, LMTK3, ELAVL4, SCCPDH, ODAD1, DHRS9, TMCC2, NPTX1, IGFBP3, GREB1L, NIN, SLC26A2, EFCC1, INSRR, MOSPD1, ADM, SNX6, FOLH1, EHD3, CRYBB1, CLDN34, ANXA8L1, SLC35D3, SLC6A15, NEGR1, KCNA6, ABCA13, CAT, KIF1A, LYPD1, TET1, SERPINB6, SEMA3F, SEC14L4, TMOD2, P3H2, MPC1, CRACD, SH2D7, CHSY3, LRCH2, ZNF34, CFAP91, ADD2, PCDH20, JAKMIP3, COL9A2, CD1D, GJC1, ABHD12B, HEY1, CPED1, KCTD12, LRRC4, PADI3, DIO2, MARK1, KIF5C, PIRT, POU2AF2, CDK5R2, GPRASP3, MID2, TMEM120B, DSG3, FGD1, C20orf144, SHD, RPS6KA3, SLC16A5, C6orf15, ACSL6, INHBA, IKZF1, CHN1, ATXN1, ALDH1A1, PRDM5, HTRA1, APCDD1, TGFB2, NAV3, PPP2R2B, CPEB2, ABCC12, HCRTR1, SV2C, FGF9, CHGA, KHDRBS2, MAPK8IP2, LGSN, CEP68, HOXA7, ZNF358, CHRND, SPARC, EIF4E3, TESC, TMEM178A, NOVA2, ARID3A, CERS4, PLA2G2C, BEST1, TRIB2, CRMP1, CTTNBP2, NPL, DPYSL4, LIMD2, DACH1, MPPED1, CD59, DDAH2, MTCL2, TOGARAM2, INSYN2A, GNG2, PDGFA, BOD1L2, EPGN, RABL2A, CCDC68, FZD10, BMF, MGAT5B, TMEM260, F2, MCTP1, SLC16A9, TTBK2, SYNGAP1, KRT16, LRRC26, ABCA1, LRATD1, PCSK1N, LGI1, LRRIQ4, OTULINL, LRRN3, PCDHB7, DIRAS2, CES1, FZD9, BAG5, DKK2, GIMAP8, TSHZ2, PCYT1B, IRF4, CPN1, NDFIP1, ANKRD35, VWA2, SGCE, KCNK12, TRPV1, PIK3AP1, SHANK3, ICA1L, KHDRBS3, PIK3CG, RFX3, TMEFF2, PHYH, TMEM212, SLC46A3, UPP1, PRKAR1B, SYT9, LPCAT2, IDO2, CD93, INTS6L, AMOT, CLIP3, SRSF12, OTOP1, ZFTA, TUB, TGFBR1, ZNF704, THBS2, STAB1, MYB, MCF2L, AFF3, CDH6, PLEKHD1, ADCYAP1, PPP1R9A, NKX1-2, COTL1, TRPM1, CD34, CHRM4, PIK3R1, GABRA4, ZCCHC12, SLC29A4, USP54, PADI1, ZAP70, SELENOW, CRYZ, TOX, CCDC13, FUT9, ZNF286A, MAT2A, CA3, FAM221A, RYR3, IRGM, DPP4, FAM117A, MAGEL2, EYA1, AMMECR1, MPST, SBK2, FZD4, ADAM28, PCDHB3, GABRB3, PRCP, SOX2, FNBP1, LY6G6C, CASD1, ABI2, ADGRB2, NDRG3, MIER1, TNS1, CCDC141, KALRN, C12orf56, PNMA8B, MUC4, NEB, RFTN2, TMEM178B, UGGT2, GKAP1, KLF13, ROBO1, TGFBI, SCML2, ALDH3B2, FKRP, COL11A2, CDKN1C, MOB3B, MTUS2, KPNA7, ERICH3, ITGA5, PELI3, TMEM176B, COL23A1, BFSP1, LRP3, GRPR, MECR, SYT2, TBX4, FBN2, TCF7L1, AFP, ANXA6, PLBD1, DOK2, GPR153, TPH1, BSPRY, TF, LAMA4, TBCCD1, PCLO, ATP8A1, VIM, FA2H, GRIA4, DLL4, DUSP28, GCGR, GEM, ADRB2, SLC16A2, HTRA3, IGFBP2, TPPP, GLT8D2, CCDC160, TTPA, LYST, DBN1, PLCB4, OAZ2, SLC38A5, FHIT, CREB3L1, MGAT4A, CYP4F22, KCNH1, SKAP2, ADAMTS7, SLC6A2, SERPINB9, NSG1, EXTL3, TDRD12, ADGRG6, MAP1A, CORO6, BPIFB1, CRYBG3, NEURL3, RBFOX1, ARHGAP24, CCDC3, HCAR2, MYL6B, PID1, STAP1, KLF2, SH3BGR, LAMP2, ARHGAP10, PRRG1, DCHS2, ZFAND4, TLR6, PARD6G, ACOT1, FAR1, FYB2, UST, ODAD3, TTC7B, ZNF518B, DUSP22, THEM5, KCNJ3, KCTD16, COPZ2, LY9, PCGF1, CCN3, GNAT3, DMXL2, PDE7A, CASQ1, TMEM163, APBB1, ANKRD40, MEI4, RAC3, NXPE4, NUPR1, CXCL17, CA5B, SHE, TMEM151B, CEP78, SCG3, GIMAP1, PTGS2, C22orf23, DNAH9, GPR162, APOD, HDAC9, TTBK1, HOXA9, ATP8B2, CNTN4, HOXA11, PCDH18, ZBTB47, PALM, SERTAD4, LMO2, OR2T4, CHST2, FAM114A1, CLEC12A, DNMT3B, BCL2, PDGFD, JAM2, CELF3, NFIX, GNG4, MROH7, HOXA5, DYNLT5, LPCAT4, KCNK16, RIMKLA, CFAP300, BMP6, ADGRF3, IFTAP, MTTP, RIMBP2, OTUD7A, PLD1, CDH11, CLNK, TENM4, ZNF469, TUBB2A, CLMN, TRIM55, ADH1A, MYL9, STRIP1, HDX, CRABP2, GRB10, NRG1, CRNN, ENTREP3, GALNTL6, GIMAP1-GIMAP5, DACT1, GGA2, FOSB, GUCY1A2, DMPK, PLXNA3, SPRY4, REP15, FAM174B, CHST3, RNF144B, VWA5A, SSTR5, OLFML2A, EEF1AKMT2, CADM4, CUL9, TLR2, SERPINB1, PKD1L1, SLC27A2, HOXA3, MYO1B, COL15A1, PI15, SEMA3D, ZIC3, LGMN, PCDHB10, GSG1L, HFM1, AMT, BMP2, SLC2A6, NGF, ABCA5, ALPL, CCL2, MMP25, MEX3B, AREG, HDAC11, CTNND2, NUTM1, VASH1, FBLN1, TYW3, PROX1, ZNF318, RGS22, ENTREP2, SOX5, PRTG, TSC22D1, SIX4, CHD6, PDE10A, TRIM44, PNMA8A, ARMCX6, RAB39B, ADD3, PDLIM4, SLC35F3, PKNOX1, FLI1, TTYH1, EFHC2, FAM167A, MEIS1, SHH, TACR1, ABCB11, SEMA5A, DNAH11, CPSF4L, ITPKB, SLC16A7, ADGRV1, RCAN2, CHST11, CD244, ZG16, PELI2, SRRM3, TIAM2, IFNE, DEGS1, MTCL3, GPR158, SBSPON, TPGS2, KRT6B, C8orf44-SGK3, MAP3K15, ARMH4, TPPP3, CAPSL, CHGB, CPLX2, PRKCQ, VAV3, SHISA9, PRSS50, BRDT, MAP7D2, FZD3, AGER, MESP2, NAALADL2, RASAL1, PXDN, DTX1, ADH7, TGFBR3, PLA2G10, TMEM266, GPR161, SPON2, SLURP1, KLHL14, CORO1A, NWD1, NFASC, LRRC3, SBK1, IRS4, HEPACAM2, ALOX12, RNF150, CDH5, DGAT2, GSTM2, GPT2, ANKRD6, RPE65, PRPH, DPY19L1, ROR1, SLC16A11, LRRC49, CACNG4, GPC1, ZNF467, E2F2, CNTN1, ZFP41, SMAD7, GPR137C, PDZD2, SALL1, CIMAP3, GZMA, WDR49, TBXT, NALCN, SLC45A1, KIF19, AGR3, OPRD1, HUS1, LRP1, SPRR3, GAD1, PGM2L1, CAMK1D, NPHP4, SLC7A11, FOXF2, DNMT3A, UPK2, PLXNA4, IL2RG, KNG1, SKIL, DNAI2, TCP11L1, JCAD, SMIM10, PLCL1, TAL2, DHTKD1, UVRAG, SCGB1A1, DCLK2, TCAF2, MAML3, SEMA4C, TFCP2, MSX1, PCDHB4, SH2D6, GPR37, HAS1, ACSBG1, LYPD6B, S1PR1, GLE1, TRH, ALDH1A2, LY6H, NEXN, NAP1L2, PYY, CDC42EP3, MAGI2, AFM, ERG, CEMIP2, CIB3, SDK1, TMPRSS11E, MAP3K8, GGH, EFR3B, SAP30, NPTXR, CD83, OTOP2, DMRT2, INSM1, ARMCX2, SNN, PCDHGA7, TEX15, ZNF334, RGS7BP, LMX1B, ELAPOR2, SULF1, FETUB, B4GALNT4, GBP2, CHIA, PPM1L, WNT5A, SLC2A12, RGS10, ARTN, TMPRSS6, TCAF1, FBXO10, PCDHGA1, C1QTNF6, PRDM1, CX3CL1, ST18, SP9, TRNP1, MPZ, PLCB2, FGF1, LYNX1, SYT14, G0S2, PKDREJ, ADGB, SYT5, GTF2I, COL17A1, CXCR3, NCOA7, GJA5, SOX8, ALPK2, PLEKHA1, LRP12, MARS2, TRIM5, STRC, GPD1L, NCCRP1, CA10, SLC17A6, SCN5A, P3H4, EVL, MARCKSL1, PERM1, PLXNB3, SYNE4, FGF20, RNF122, TENM3, KRT12, APOL3, S100A4, CALCRL, PAX3, FOXJ1, MATCAP2, TWIST1, PFN2, HMCN1, RGS8, SERTM2, FAM13A, FAM110D, NPAS3, B3GNT5, ARG1, ZNF250, ACOT11, GFPT2, SLC60A1, EDNRA, SALL2, PLCB1, CDH2, SLC26A9, CD109, RUNX1T1, ZNF512B, KIT, C16orf54, ADARB1, BNIPL, PAPPA, RNF144A, UNC5D, OTOP3, RIPK2, SPATA31H1, RNF183, NREP, PTPRZ1, CBX6, WIPF1, MGLL, PROB1, TUBB2B, ZBTB8B, SHLD1, ADAMTS12, FFAR4, CMYA5, JHY, MTURN, LEF1, ADGRL1, CDK5R1, STXBP1, IGFBPL1, FLOT1, PLPP4, MAPK4, PROS1, THBS3, NAV2, SNTB1, CFAP43, ABCA12, RHOJ, SVOPL, TRIM10, XKR6, PEBP1, LRFN1, F7, KRT5, NLRP6, CRB1, CYTH4, MOXD1, CYP11A1, UBXN10, PRR36, DISP1, NPPB, FGGY, TNN, KATNAL1, ISM1, MEFV, NFATC4, IGF1, ANKS6, FOXN1, RTL5, NETO1, NRXN1, CCDC39, SLC5A3, CUEDC1, LYPD2, CTNS, NPFFR2, ADAMTS9, CECR2, ADGRG1, NHS, KSR2, MED12L, TFPI, PALD1, SLC2A4, LFNG, NEUROG3, ZNF266, HECW1, B3GALT2, GDF11, MAMLD1, EPAS1, SOX12, NHLH1, ID3, NMNAT2, RTL8B, ARAP3, PODXL2, KCNC1, C3orf70, ATP2A3, BEND4
Column: jci-135-184115-s239.xlsx-Fig_4C-Unnamed_1

Genes (227): ASPRV1, PGAP1, PLA2G4C, NCCRP1, PLAC1, PCSK9, F7, LRRTM1, GNB3, PDZD2, ITGA5, SERPINA3, STXBP1, GXYLT2, ANK2, SYT12, RIMS4, TUBA8, MIGA1, RGS4, XKR9, STC1, SLC1A1, TRPC4, SLC30A2, LOXL2, APOH, FBXL22, CXCL14, ANKRD37, FKBP11, H4C12, APOC2, TTC36, COL1A1, PDLIM4, IGF1, PLA2G2F, TMEM254, AIF1L, DIRAS2, NOTUM, STAB2, FAM124A, IL17RB, KRT17, GLDC, TPSB2, FOXN1, IL13, NIPAL4, POLR2K, OPTC, OGDHL, GNAT3, RNASE3, ACTC1, PNLIPRP2, FETUB, SCIN, GRAMD2A, RGCC, SOX21, DUSP4, STUM, ACTA1, OPCML, SUCNR1, KRTAP3-1, DEFA6, RETNLB, KLF12, PALLD, DLGAP2, BMPR1B, TRIM9, NPAS4, ZP2, RXFP1, INSYN1, MMP25, CSDC2, CDH26, PCP4L1, ME1, PROZ, DENND11, CHAC1, SLC16A3, BDNF, CPVL, S100G, SOX2, TMEM182, SLC7A11, NR4A2, ANG, IL13RA2, SCNN1A, GFI1B, AFAP1L1, SERPINB2, CES1, FER1L6, PTGS2, P3H2, CNTNAP3B, CYP2U1, CHIT1, IL17B, NMU, STC2, TMPRSS7, TEKT1, CCN1, FZD6, PRND, BICDL1, CTXN1, CREB3L3, MAPK4, FN1, TNC, PRL, TEKTIP1, COXFA4L3, FAM221A, CHRM3, PEG10, CBR3, SH3BGRL3, HCRTR1, CRACR2A, CD209, CAPN13, PLAU, S100A6, HSF2BP, AKR1B10, ODF2L, TNIP3, CLEC10A, RAB44, PLAC9, C4BPA, ST3GAL6, MASP1, PEBP1, CLCA2, DDAH1, ANK1, SYT10, CALCB, KRT18, MRGPRF, GFRA4, XKR5, HSPB7, RANBP17, ART5, TNFRSF11B, RARB, P2RX1, PNLIPRP1, CYP2D6, GK, IL33R, ETNPPL, COL11A1, DES, SYNPO2, MPZL3, FHL2, CHST13, GRPR, SLC9A4, INSIG1, NT5C1A, EGLN3, FHL1, SERPINE1, CASQ2, SLC6A17, CLCA1, GRP, CORO6, KRT80, BAG2, NMUR2, RIMS2, SLC15A1, SLC17A2, SPTA1, CCL24, ATP12A, GSDMC, PLA2G12A, ETV4, GSTA5, DAB1, ROS1, GPD2, ABCA5, MEGF11, CAPN9, FOSB, LILRA6, ADCY1, SPINK4, SYNM, ST3GAL3, CSRP1, HSPB1, ACTG2, SLC2A4, CD55, F2RL3, CCR4, PRSS35, GPR20, B3GNT5, TRIM71, NMUR1, FLNC, CLPS, TRIB3, PLAT
Column: jci-135-184115-s239.xlsx-Fig_4C-Unnamed_2

Paper: PMC12126244 (part 1 of 2)
